Paper: PMC3492093
Gene lists read by software from the paper's tables and supplementary files (Rummagene). Names were converted to human gene symbols, whatever the organism studied; row order is not kept.

Column: 2040-2392-3-10.nxml--Gene
Caption: Multiple genome-wide screens have found evidence for linkage to autism on several chromosomes [7,4**1**]  Canonical Wnt pathway genes mutated in autism – summary of the evidenceAPCDISC1EN2METWIF1MARK1CDH10WNT2PTPRZ1CDH15CDH13CDH8DOCK4BCL9FZD9AHI1CREBBPTSC1/2
Genes (17): AHI1, APC, BCL9, CDH10, CDH13, CDH15, CDH8, CREBBP, DISC1, DOCK4, EN2, FZD9, MARK1, MET, PTPRZ1, WIF1, WNT2
